Paper: PMC10888446
Source: Rummagene, which extracts columns of genes from supplementary tables. Genes are given as human symbols even where the study used another organism, and not in the table's order.

Column: genes-15-00186.nxml-Table_2-Gene
Genes (7): FAS LEP LIPE LPL ME1 PNPLA2 SREBF1
